Paper: PMC4480358 (part 2 of 5)
Source: Rummagene, which extracts columns of genes from supplementary tables. Genes are given as human symbols even where the study used another organism, and not in the table's order.

Column: pone.0127702.s002.xls-L-3289-Abk_result_for_the_dataset_L3289
Genes (1523): AAK1 AARS1 ABCC3 ABCG2 ABHD5 ABHD6 ABRACL ABT1 ACACA ACO1 ACOT11 ACOT13 ACOX2 ACSL4 ACSM2B ACSM3 ACTA2 ACTG2 ACTL6A ACTN4 ACTR1A ACTR3B ADA2 ADAM19 ADAMTS1 ADAMTS3 ADAMTS5 ADAMTSL4 ADCY5 ADD3 ADIPOR1 ADIRF ADSL AEBP2 AGFG2 AGPAT4 AGPS AGXT AHDC1 AIFM1 AIMP2 AKAP11 AKAP6 AKR1C1 AKR1C2 AKR1C3 AKTIP ALAD ALAS1 ALCAM ALDH1B1 ALDH3A2 ALDOC ALG3 ALG8 ALOX5AP ALPK1 ALPK2 ALS2CL AMACR AMIGO2 AMOTL2 AMT ANAPC5 ANK2 ANKDD1A ANKRD17 ANKRD26 ANKRD33B ANKRD40 ANO6 ANP32E ANTXR1 ANTXR2 ANXA1 ANXA2 ANXA4 ANXA8L1 AOPEP AOX1 AP2A2 APEX1 APLN APMAP APOBEC3C APOC1 APOE AQP3 AQR ARFIP2 ARHGAP10 ARHGAP20 ARHGAP32 ARHGEF12 ARHGEF26 ARHGEF35 ARHGEF39 ARHGEF9 ARL6IP6 ARLN ARMCX1 ARPC5L ARR3 ARRB1 ARV1 ASAP2 ASB1 ASB3 ASB9 ASF1A ASNS ATF3 ATOSA ATP11B ATP1A2 ATP2A2 ATP2B4 ATP5IF1 ATP5MC2 ATP6V1G3 ATP8A1 ATXN10 ATXN1L ATXN7L1 AURKA AURKB AVEN AVL9 AVPR1A AXIN2 B3GNT7 BACE1 BAZ1A BBOX1 BBX BCAN BCAR3 BCL11A BCL11B BCL2 BCL9 BCLAF3 BDH2 BDNF BEND3 BEND4 BICD1 BIN3 BLMH BMAL1 BMERB1 BMPR1A BNC2 BPHL BPIFB1 BPNT1 BRAF BRI3BP BSPRY BTD BTN2A2 BYSL C11orf96 C1QTNF5 C2CD4B C4A C5orf24 C8B CA12 CACHD1 CACNA2D3 CACTIN CADM1 CALD1 CALM1 CALM3 CAMK2G CAMKK2 CAND2 CAPN12 CAPRIN1 CARTPT CASP4 CASP7 CASQ2 CATSPERZ CAV1 CAV2 CAVIN1 CBFB CBL CBX3 CBX7 CCDC125 CCDC138 CCDC142 CCDC178 CCDC3 CCDC34 CCDC50 CCDC68 CCDC69 CCDC80 CCDC81 CCDC88A CCK CCN4 CCND2 CCSER2 CCT3 CCT4 CD109 CD200 CD47 CD55 CD59 CD93 CDC14B CDC25B CDC42EP3 CDC42SE1 CDCA8 CDH12 CDH3 CDH6 CDIN1 CDIP1 CDIPT CDK4 CDK7 CEBPG CELF2 CENPC CENPF CENPU CEP63 CEP68 CERS6 CFAP300 CFH CFL2 CGA CGN CHI3L2 CHKA CHMP2B CHMP4B CHST3 CIAO2B CIAPIN1 CILP2 CLCC1 CLCN7 CLDN1 CLDN7 CLDND1 CLIC4 CLN5 CLN8 CMTM4 CNIH4 CNPY2 CNRIP1 CNTN1 COL10A1 COL21A1 COL4A1 COL4A2 COL4A6 COL6A1 COL6A2 COL6A3 COLEC12 COLGALT2 COMP COMT COPB1 COPG1 COPZ2 CORO1C COX18 COX7A1 CPA6 CPEB4 CPED1 CPLANE1 CPM CPT1B CPZ CREM CRISPLD2 CRK CRKL CRLS1 CRTAP CRTC1 CRYAB CSKMT CSRP1 CSTA CTF1 CTNNBL1 CTNND2 CTSB CUL7 CUTC CWF19L2 CXCL1 CXCL12 CXCL14 CYB561D2 CYB5R5 CYFIP2 CYLD CYP2B6 CYP3A5 CYP3A7 CYP4Z1 CYRIA CYTH3 DAB2 DACT3 DAPK1 DBNDD2 DCAF10 DCAF6 DCAF7 DCBLD2 DCDC2 DCTN6 DCUN1D4 DDAH1 DDB2 DDR2 DDX19B DDX21 DDX24 DDX55 DEFB1 DENND2B DES DGKH DHFR DHRS3 DHX36 DHX8 DIP2B DIS3 DIXDC1 DKC1 DLC1 DLG5 DMD DMKN DMXL2 DNA2 DNAAF2 DNAH14 DNAJB5 DNAJC10 DOCK1 DOCK4 DPH3 DPYSL2 DPYSL3 DRC3 DSC3 DSE DTD2 DTNA DUOXA1 DUSP18 DUSP3 DYNC1I1 DZIP1 E2F2 EAF2 EARS2 ECHDC1 ECI2 EDC3 EDEM3 EDN3 EDNRA EDNRB EEIG2 EFEMP1 EFNB3 EGFLAM EHD2 EIF1 EIF1B EIF2AK1 EIF2S3 EIF3D EIF3I EIF3J EIF4A2 EIF4E3 EIF5A2 ELF4 ELL2 ELOVL4 EMB EMCN EML2 ENAH ENC1 ENO2 ENOPH1 ENOX2 ENPP7 ENTPD1 EPAS1 EPB41L1 EPB41L4B EPCAM EPHB1 EPHX2 EPM2A EPRS1 EPS8 ERAP1 ERBB2 ERBB3 ERC2 ERMP1 ESRP1 ETV5 ETV6 EXT1 EYA4 EZH2 F2R F2RL2 F5 F8 FABP3 FABP4 FADS1 FADS2 FAM107A FAM117B FAM120A FAM124A FAM13A FAM185A FAM3C FAM81A FAM89A FAN1 FASN FASTKD1 FAT3 FBP1 FBXO25 FBXO4 FBXO46 FBXO9 FBXW2 FBXW7 FCGBP FCGRT FCHSD2 FDX1 FERMT2 FEZ2 FGD6 FGF7 FGFR2 FGFRL1 FGR FHL1 FKBP9 FLT3LG FLVCR2 FMOD FN1 FNBP1 FNBP4 FNIP2 FOLH1 FOSL2 FOXJ2 FOXO1 FPR2 FRY FST FSTL5 FUBP1 FYCO1 FYN FZD1 FZD3 FZD7 G3BP1 GABARAPL1 GABPA GABRB3 GABRG2 GABRP GALK2 GART GAS1 GATA3 GATM GCC2 GCKR GCLC GCNT2 GCOM1 GET1 GFRA1 GFUS GGT7 GHITM GIGYF1 GJA1 GJA5 GJB1 GJC1 GJC2 GLI2 GLI3 GLIPR1 GLIPR2 GLUL GNAQ GNAS GNB2 GNG11 GNG12 GNL3 GOLGA3 GPD1 GPM6B GPR160 GPR161 GPRC5B GPX4 GPX8 GRIN2A GRM3 GSPT1 GSPT2 GSTM2 GSTM5 GSTT1 GTF2F2 GTF2H2C GTF3C3 GUCY1A1 GYPC H2AZ2 HABP4 HACD1 HDHD5 HEATR5B HECTD4 HENMT1 HFE HGSNAT HID1 HIF1A HIF3A HINT1 HIPK1 HLA-A HLF HMG20A HMGN3 HMGN4 HNRNPH3 HNRNPR HOMER1 HORMAD1 HPN HRH1 HSD17B4 HSPB6 HSPB8 HYCC1 IARS1 ICA1 ICA1L ID1 ID4 IDS IER5 IFITM2 IFRD1 IFT46 IFT74 IGF2 IL22RA1 IL33 IL33R IL6ST ILF2 IMMT IMP4 IMPACT INO80 INPP5E INPP5F INTS13 INTS8 IPO4 IRAG1 IRF2 IRS1 ISL2 ITFG2 ITGA5 ITGA9 ITGB6 ITGBL1 ITIH5 ITM2C ITPK1 ITPRID2 ITPRIPL1 ITSN1 JADE1 JAK1 JAKMIP1 JCAD JMY JPH4 KANK1 KANK2 KANSL1L KATNAL1 KCMF1 KCNAB1 KCNB1 KCNJ11 KCNMA1 KCTD10 KCTD3 KCTD9 KDELR2 KDM6A KDSR KEL KHDC4 KIAA1958 KIF1B KIF3C KIF4A KIZ KLF12 KLF7 KLF8 KLF9 KLHL24 KLHL35 KLHL5 KLHL8 KLK8 KMT2A KPNA1 KPNA3 KRR1 KRT17 KRT4 KRT5 KRT6A KSR1 KYNU LACC1 LAD1 LAMA2 LAMA3 LAMA4 LAMP1 LARP1B LARS1 LAT2 LDB3 LDHB LGALS1 LGALS3 LIG3 LIX1L LMCD1 LMO4 LNPK LOX LPAR6 LPCAT2 LPIN1 LPIN3 LPP LRATD2 LRIF1 LRIG2 LRP4 LRPPRC LRRC17 LRRC31 LRRC36 LRRC49 LRRC61 LRRCC1 LRRFIP1 LRRN1 LRTOMT LSAMP LSM14A LTBP1 LUZP1 LY75 LYNX1 MAFG MAGI2 MAL2 MAML3 MAOA MAOB MAP1B MAP2K2 MAP2K3 MAP4K3 MAP7 MAP7D3 MAPK6 MAPKAPK3 MAPKAPK5 MAPRE1 MARVELD2 MASP1 MAST4 MATN4 MBNL1 MBNL2 MBOAT1 MBOAT2 MCAM MDH2 ME1 MECOM MED13 MED21 MED4 MED6 MED7 MEIS1 MEIS2 MELK MET METTL9 MGP MGST3 MICOS10 MIER1 MIF MIS18A MITF MKKS MLPH MME MMP16 MMP19 MMP2 MMRN2 MOB3C MPP1 MPZL2 MR1 MRE11 MROH2B MRPL24 MRPL30 MRPL42 MRPS24 MRPS33 MS4A8 MSH5 MSI2 MSL1 MSMO1 MSN MSRB3 MT1M MT1X MTCL3 MTHFD2 MTM1 MTMR11 MTX2 MUC1 MUC4 MUL1 MXI1 MXRA7 MYADM MYCBP2 MYEF2 MYH11 MYL4 MYL6 MYL6B MYL9 MYLIP MYLK MYO10 MYO1B MYO6 MYO9B MYRIP N4BP2L1 NACA NAP1L2 NAP1L3 NAP1L5 NAPG NARS1 NASP NAT1 NAV1 NAV2 NCALD NCKAP1 NCMAP NDFIP2 NDNF NDUFA7 NDUFAF8 NEK7 NELL2 NES NETO2 NEU1 NEURL1 NEXN NFASC NFATC2 NFE2L2 NFE2L3 NFIA NFIL3 NFKBIA NIBAN1 NID1 NIPAL3 NIT2 NKX2-5 NLE1 NLN NME1 NNT NOAZFP NOL4L NOL8 NOX4 NOX5 NPAS3 NPTN NR2F6 NR3C1 NRBP1 NRK NRP2 NSD2 NT5E NTN4 NTRK2 NUAK1 NUCLEOLIN NUDT3 NUSAP1 NUTF2 NYNRIN OAS2 OCLN OGDH OGFRL1 OGN OLA1 OLFM1 OLFM4 OLIG2 ONECUT2 OPTN OSTC OSTM1 OTULIN OXA1L OXSM P2RX4 P3H4 P4HA2 PABPC4 PADI2 PAFAH1B1 PAICS PAK1 PALLD PALM2AKAP2 PALMD PANX1 PAQR8 PARM1 PARVA PATL1 PATZ1 PAWR PAXIP1 PBK PBX1 PCCB PCDH10 PCDH7 PCDH9 PCGF5 PCM1 PCNA PCOLCE2 PCP4 PCSK6 PCYOX1 PDCD6 PDE11A PDE4D PDE4DIP PDE5A PDE8B PDGFD PDLIM5 PDXDC1 PDZRN3 PDZRN4 PEAK1 PEG3 PELI1 PELO PENK PER2 PERP PEX12 PFKFB3 PGAM1 PGAP4 PGM5 PGR PHACTR2 PHF14 PHLDA1 PHYH PIH1D1 PIK3AP1 PIPOX PITPNC1 PJA1 PJA2 PKIB PLA2R1 PLAT PLAU PLBD1 PLCL1 PLEKHA1 PLEKHA2 PLEKHA3 PLEKHA8 PLEKHH1 PLIN2 PLN PLP1 PLP2 PLPP3 PLS3 PLXDC2 PLXNA2 PNMT PNN PNPT1 POLD2 POLE2 POLR1A POLR1C POLR1D POLR2H POLR3E POLR3GL POP4 POPDC2 PPARD PPARGC1A PPBP PPM1H PPP1CC PPP1R12A PPP1R12B PPP1R1B PPP1R9A PPP2R3A PPP2R5E PPP6R3 PRC1 PRDM10 PRDM6 PRIM2 PRIMA1 PRIMPOL PRKAR1A PRKCA PRKCB PRKD3 PRKDC PRKG1 PRMT6 PROCR PRPF39 PRR15 PRR16 PRRX1 PRTFDC1 PRTN3 PSMA5 PSMA7 PSMB9 PSMD9 PSRC1 PTAR1 PTGER3 PTGIS PTGS2 PTK2B PTP4A1 PTP4A2 PTP4A3 PTPN13 PTPN14 PTPN21 PTRHD1 PTS PTTG1 PUS7 PUS7L PYGL PYROXD2 QKI RAB11A RAB11FIP2 RAB22A RAB25 RAB27A RAB31 RAB37 RAB39B RAB5IF RAB9B RACK1 RAI14 RALGAPA2 RANBP6 RAP1A RARB RARRES1 RASGRF2 RASL12 RASSF4 RBBP4 RBFOX2 RBFOX3 RBM15 RBM17 RBM26 RBMS2 RBMS3 RBPMS2 RCAN1 RCC1 RCN2 RD3 RDH5 REEP1 RELB RETNLB REV1 REV3L RFC4 RGCC RGS2 RHBDD3 RHCG RHEB RHOA RHOQ RIC3 RIC8B RILPL2 RIMS2 RIT1 RLN1 RNASEH2A RNF111 RNF114 RNF157 RNF180 RNF207 RNF38 RNF39 RNF8 ROBO1 ROCK2 RORA RORC RPL12 RPL13 RPL14 RPL22 RPL22L1 RPL27A RPL29 RPL31 RPL35 RPL35A RPL6 RPL7A RPL7L1 RPS10 RPS12 RPS14 RPS15 RPS15A RPS19 RPS24 RPS25 RPS28 RPS4X RPS6 RPS7 RPS9 RRM2 RRP12 RSPO3 RSU1 RUFY3 RUSC1 RUVBL1 S100A1 S100A10 S100A8 S100P S1PR1 SAAL1 SACS SAMD13 SAMD4A SAMD5 SAMD8 SAPCD2 SCAF8 SCARA3 SCARA5 SCARB2 SCGB1A1 SCGB2A2 SCHIP1 SCN2A SCN2B SCNN1A SCRG1 SCUBE2 SCUBE3 SDHAF3 SEC16A SEC23A SEC24B SEL1L SELE SELENBP1 SELENOP SEMA3A SEMA3D SEMA6D SEMG2 SERF2 SERP1 SERPINB1 SERPING1 SESTD1 SFRP1 SFRP4 SGCB SGCE SH2D4A SH3BGR SH3BGRL2 SH3GLB1 SH3PXD2A SH3PXD2B SH3RF1 SH3TC2 SHB SHROOM4 SIK3 SIM2 SIN3B SIX4 SLC10A3 SLC12A6 SLC12A9 SLC14A1 SLC17A1 SLC19A1 SLC24A5 SLC25A12 SLC25A17 SLC25A33 SLC25A39 SLC25A4 SLC25A40 SLC25A45 SLC25A6 SLC26A6 SLC26A7 SLC2A4 SLC2A8 SLC30A10 SLC35A3 SLC38A1 SLC38A4 SLC43A3 SLC44A1 SLC4A5 SLC66A3 SLC7A11 SLITRK2 SLMAP SLPI SMAD3 SMAGP SMARCC1 SMC1A SMG7 SMIM3 SMOC2 SMPDL3B SMTN SMYD2 SNAI2 SNAP47 SNCA SNRPE SNTB1 SNX10 SNX12 SNX24 SOCS3 SOCS5 SOCS6 SORBS1 SORBS2 SORCS1 SORCS2 SOX12 SOX4 SPAG9 SPART SPATA17 SPATA6 SPATA6L SPATS2 SPG21 SPIN3 SPIN4 SPMIP5 SPON1 SPOP SPR SPRED1 SPRY2 SPRYD7 SPTAN1 SPTBN1 SPTLC3 SREBF2 SRF SRGN SRI SRSF8 SSPN SSX2IP ST18 ST3GAL1 ST6GALNAC2 STAMBPL1 STARD9 STAT3 STAT5A STAT5B STBD1 STIM2 STIMATE STK26 STK36 STK38L STK39 STOM STX6 STX8 SULT1A1 SUPT3H SUSD1 SUSD6 SVBP SVIL SYBU SYNGR3 SYNJ2 SYNM SYNPO SYNPO2 SYT11 SYT4 TACC1 TAF3 TAGLN TARP TASOR TBL1X TBX3 TCEA3 TCEAL2 TCF4 TCF7L1 TCN2 TDRD6 TEAD1 TENM2 TERF1 TES TET3 TF TFPI TFPT TFRC TGFA TGFB2 TGFBR1 THY1 TIMP2 TIMP3 TIPARP TLK1 TLN1 TM2D2 TM2D3 TM7SF3 TMA16 TMEM106A TMEM107 TMEM127 TMEM158 TMEM18 TMEM184B TMEM220 TMEM267 TMEM268 TMEM45B TMEM47 TMEM51 TMEM64 TMEM91 TMEM97 TMPRSS4 TMTC1 TMX4 TNC TNFAIP2 TNFRSF14 TNFSF13 TNNI1 TNS4 TOP2A TOR1AIP1 TP53INP1 TP53INP2 TP63 TPBG TPM1 TPM2 TPM4 TPRKB TPX2 TRAFD1 TRDMT1 TREM1 TRIB1 TRIM27 TRIM29 TRIM31 TRIM33 TRIM37 TRIM41 TRIM59 TRIM69 TRIM9 TRIP6 TRMT10A TRMT6 TRPC4 TRPM7 TRPS1 TRUB2 TSC22D1 TSC22D3 TSHZ3 TSPAN11 TSPAN13 TSPAN2 TSPYL1 TTC31 TTC39B TTK TUBA1A TUBA3D TUBA4A TUBE1 TUBG2 TULP4 TUT7 TWIST1 TXNDC9 UBA2 UBE2D4 UBE2I UBE2QL1 UBE3B UBR2 UCK2 UCP2 UGDH UGT1A1 UHRF1 UNC13B UNC5C UQCC6 URB1 USE1 USF3 USP11 USP13 UST VAPA VAPB VAT1 VCAM1 VCL VDAC1 VEZF1 VGLL3 VILL VPS35L VPS37A VSIG2 WBP4 WDR27 WDR3 WDR44 WDR89 WNK2 WNT2 WSCD2 WWC1 WWC3 WWTR1 XIAP XPO7 XRCC1 XYLT1 YAP1 YEATS4 YOD1 YPEL2 YRDC ZBTB4 ZC3H12C ZC3H13 ZC3H18 ZDHHC3 ZEB1 ZFAND1 ZFAND2B ZMYM6 ZMYND8 ZNF132 ZNF134 ZNF135 ZNF146 ZNF233 ZNF248 ZNF26 ZNF292 ZNF3 ZNF324 ZNF350 ZNF471 ZNF528 ZNF532 ZNF544 ZNF605 ZNF618 ZNF624 ZNF629 ZNF652 ZNF664 ZNF697 ZNF737 ZNF75A ZNF765 ZNF793 ZNF8 ZNF827 ZNF829 ZNF92 ZNRF2 ZRANB2 ZYG11B

Column: pone.0127702.s002.xls-L-3044-Unnamed_2
Genes (1069): AARS1 ABCA12 ABCG2 ABHD12 ABHD17B ACACB ACADL ACAP1 ACAT2 ACSS3 ACTA2 ACTG2 ACTN1 ACTR8 ADAM22 ADAMTS5 ADAMTSL2 ADARB1 ADCY2 ADCY4 ADCY5 ADD3 ADGRL2 ADSS1 AFF3 AGR2 AIFM2 AIMP2 AK4 AKAP19 AKT3 ALAD ALDH1A2 ALDH1B1 ALDH3A2 ALG10B ALS2 AMACR AMFR AMT AMY2B ANG ANGPT1 ANK3 ANKH ANKMY2 ANKRD17 ANO4 ANO5 ANP32E ANPEP ANXA1 ANXA4 ANXA8L1 AP4E1 APMAP APOC1 AQP3 AQP5 ARAP3 ARHGAP24 ARHGAP28 ARID3A ARK2C ARL4D ARMCX1 ARMCX4 ARRB1 ARSJ ASAH1 ASCL1 ASH2L ASPN ATAD1 ATMIN ATOSA ATP1A2 ATP2A2 ATP6V0A1 ATP7B AVEN AZGP1 B3GNT3 B4GALNT1 B4GALT1 BACE1 BAIAP2 BASP1 BAZ1A BBX BCAS1 BCL11A BCL2L11 BEX1 BGLAP BHMT2 BICD1 BIRC2 BNC2 BPHL BPTF BRAP BRD7 BSPRY C12orf75 C14orf119 C14orf132 C20orf203 C3orf70 CA14 CAAP1 CACHD1 CACTIN CADM1 CALD1 CALM1 CAMK2D CAMK2G CAMP CAPG CAPN1 CAPN6 CAST CAV1 CAV2 CAVIN1 CAVIN2 CBFB CBX3 CCBE1 CCDC112 CCDC138 CCDC50 CCDC68 CCDC69 CCDC71 CCDC80 CCK CCL28 CCSER2 CD33 CD38 CD47 CD82 CD83 CDC42EP3 CDC42EP4 CDCA7 CDIN1 CDIP1 CDK5 CDKN1B CDKN1C CDON CDX2 CEP68 CEP83 CETN2 CFAP47 CFAP90 CFH CFL2 CFTR CHD1L CHN1 CHST2 CIB2 CIBAR1 CIRSR CKB CLCN4 CLMP CLN5 CMBL CNIH4 CNKSR3 CNPY2 CNTN1 COL13A1 COL4A1 COL4A3 COL4A5 COL4A6 COL5A3 COL6A1 COL9A2 COMMD2 COPZ2 COQ10B COQ9 CORIN COX16 COX20 CPED1 CPM CPT1B CRABP1 CRIP3 CRTAP CRYAB CSGALNACT1 CSNK1A1 CSNK1G3 CSRP2 CTF1 CUL1 CWF19L2 CXCL6 CXXC5 CYP3A4 CYP3A5 CYP3A7 CYP4B1 CYP4V2 CYP4X1 CYP4Z1 CYTH3 CYTL1 CZIB DACH1 DACT3 DAPL1 DBNDD2 DBP DCAF16 DCAF7 DCBLD2 DCHS1 DCTN3 DCTN6 DDIAS DDIT4L DDR2 DDX54 DECR2 DENND2B DERA DGLUCY DHPS DHRS4 DHX29 DHX57 DIP2C DMD DMKN DNAAF2 DNAH5 DNAJC10 DNAJC27 DNAJC8 DOCK3 DOT1L DPT DPY19L3 DPYS DPYSL2 DPYSL3 DSC3 DST DSTN DTNA DTWD1 DUSP16 DZIP3 E2F5 EBF1 EBP ECHDC2 ECM1 EDIL3 EDNRB EEF1AKMT2 EEF2 EFHB EFHD1 EFS EGFLAM EHD2 EIF3CL EIF4E3 EIF4EBP1 ELP3 EMP2 EN2 ENC1 ENPP2 ENTPD1 ENTPD5 EPB41L2 EPB41L4A EPCAM EPHA4 EPHB1 ERAP1 ERAP2 ERO1B ERP44 ESYT2 EXT1 F2RL2 F8 FAABTP FABP3 FADS1 FADS2 FAIM2 FAM107A FAM114A1 FAM124A FAM131C FAM169A FAM217B FAM221A FAT2 FAXDC2 FBXO3 FBXO31 FBXO33 FBXO46 FCGRT FEZ2 FGF1 FGF7 FGFR1 FGFR1OP2 FGFR2 FHL1 FHOD3 FITM1 FKBP7 FN1 FNBP1 FOXI1 FOXO1 FOXP1 FRAS1 FRMD6 FZD7 G3BP1 GABRB3 GAL GAS1 GATM GC GCC2 GDA GFOD2 GGACT GID8 GJA1 GJC1 GLRX2 GLYATL1 GMNN GNG12 GOPC GPATCH8 GPM6B GPR160 GPR161 GPS2 GPT GPX2 GPX8 GRHL1 GSN GSR GSTA2 GSTA3 GSTA4 GSTM2 GSTM3 GSTM4 GSTM5 GSTP1 H2AC6 HACD1 HAPLN4 HCFC2 HCN2 HECTD1 HECW1 HENMT1 HEPACAM2 HIF1AN HIF3A HINT2 HINT3 HLF HMGCR HMGCS1 HMGCS2 HMGN4 HMOX1 HMX1 HNRNPF HOMER1 HOXB2 HOXC10 HPCAL1 HPN HPX HS3ST3B1 HSPA8 HSPB6 ID4 IFI35 IFIT2 IFT57 IGF1 IGF1R IGF2 IGSF1 IL12A IL2RA IMMT INHBB INKA2 INPP4B INTS15 INTS5 IP6K3 IRF2 ISCU ISL1 ITGA2 ITGA7 ITGA9 ITIH5 ITM2B ITPA ITPK1 JADE2 JAZF1 JMY JPH4 KANK1 KANK3 KATNAL1 KCNAB1 KCNH2 KCTD9 KDM2B KDM4C KDM7A KIAA1549L KIT KLHL21 KLHL41 KLHL5 KPNA6 KRABD3 KRR1 KRT13 KRT15 LACC1 LAD1 LAPTM4B LARGE1 LARP6 LARS1 LDHB LGALS1 LGALS4 LIG3 LIX1 LIX1L LMO4 LOC389831 LONRF1 LPCAT2 LPIN3 LPP LRATD1 LRATD2 LRIG1 LRRC61 LRRC7 LRRFIP2 LSAMP LSM14A LSM6 LSS LYAR MACROD1 MAF MAGI2 MANBAL MAP1A MAP1B MAP2K6 MAP3K20 MAPDA MAPK9 MAST4 MAT2B MAVS MCOLN3 MDM2 MDM4 MDN1 MECOM MED4 MED6 MED9 MEIS1 MEIS2 MFSD12 MGAT4A MGST3 MICOS10 MID1 MIS18BP1 MITF MKNK1 MKX MLPH MME MMGT1 MMP1 MMP14 MNX1 MOB3C MON1B MPHOSPH6 MPP2 MR1 MROH2B MRPL19 MRPL55 MRPS16 MRPS33 MS4A8 MSMO1 MSN MSRB3 MT1B MT1F MT1G MT1M MT1X MT3 MTCL3 MTHFD2 MTM1 MTMR10 MTO1 MTRF1 MTRR MTUS1 MUL1 MXI1 MYC MYCT1 MYL6 MYLK MYO6 MYO9A MYOF MYORG MYRIP N4BP2L1 NAAA NALF2 NANP NAT1 NAV1 NAV2 NAV3 NBL1 NCKAP1 NDC80 NDFIP2 NDUFAF8 NDUFB4 NEFH NFAT5 NFE2L3 NFIA NFYA NHS NID2 NIFK NIN NIPAL3 NIT1 NIT2 NKX2-1 NKX2-5 NLE1 NLGN4X NLK NME1 NNT NOA1 NOC3L NOP53 NOPCHAP1 NOTCH1 NPIPB3 NPM1 NPR3 NRK NRXN2 NRXN3 NSD2 NSDHL NT5E NTAN1 NTN4 NUAK1 NUDT10 NUDT3 NYNRIN OGDH OGFRL1 OMD ONECUT2 OPA1 OR51E2 OSBPL10 P3H2 PA2G4 PABIR1 PABPC4 PAIP2B PAK1 PAK1IP1 PAK3 PALLD PALMD PAPLN PAQR3 PAQR9 PARD6G PARM1 PARN PARP14 PARVA PARVB PATZ1 PBX1 PCCB PCDH18 PCDH7 PCDH9 PCF11 PCGF3 PCIF1 PCM1 PCP4 PCSK5 PCSK6 PDAP1 PDE11A PDE4D PDGFD PDK2 PDK3 PDXDC1 PDXK PDZRN4 PEF1 PELO PEMT PENK PEX12 PGAP4 PGM5 PGRMC1 PHACTR2 PHF14 PHIP PHLDB1 PHYHIPL PIEZO2 PIK3C2B PIK3R1 PJA1 PJA2 PLAT PLBD1 PLCB4 PLEKHH3 PLIN3 PLN PLPP3 PNMA1 PNPT1 POFUT3 POGLUT3 POLDIP3 POLK POLR2H PPP1R12A PPP1R12B PPP1R9A PPP3CC PREP PRIM2 PRKAR2B PRMT5 PROK1 PROSER1 PRRG4 PRRX1 PRSS16 PRTFDC1 PRXL2A PSMA7 PSMG4 PTAR1 PTGFRN PTGIS PTPN14 PUDP PUM3 PWWP2A PXMP2 PYGL PYROXD2 RAB17 RAB27A RAB30 RAB7B RAB9B RABGAP1 RABGEF1 RACK1 RADX RAI14 RALA RALGAPA2 RAP1A RARB RARG RAVER2 RBFOX2 RBL1 RBM15B RBM17 RBP1 RBPMS RCAN2 RCAN3 RCBTB2 RCC1 RCL1 RECQL REG1A RERG REV3L RFK RGCC RGL1 RHBDD1 RHOJ RIMKLB RIOX2 RND2 RNF115 RNF128 RNF157 RNF175 RNF180 RNF207 RNF39 ROBO1 ROBO4 RORC RPAP3 RPL10A RPL12 RPL14 RPL18 RPL22L1 RPL23 RPL27A RPL34 RPL35 RPL35A RPL37 RPS10 RPS15 RPS19 RPS21 RPS24 RPS25 RPS28 RPS6KB1 RPS8 RPUSD4 RRP9 S100A1 S100A10 S100B S100P S1PR3 SAMD4A SAMD8 SAPCD2 SAXO6 SCARA3 SCD SCGB1A1 SCGB2A2 SCLT1 SCNN1A SCNN1G SCPEP1 SCUBE3 SEC16A SELENOK SEMA3D SEMA6C SEMA6D SENP2 SERPINB1 SERPINB5 SERPINE2 SERPINF1 SFN SGCB SGCD SGCE SGSM1 SH3BGRL2 SH3RF1 SHE SHMT2 SIM2 SLC14A1 SLC15A2 SLC16A2 SLC16A9 SLC17A1 SLC22A11 SLC25A15 SLC25A26 SLC25A39 SLC25A4 SLC25A45 SLC26A3 SLC27A2 SLC27A5 SLC2A5 SLC30A8 SLC35F5 SLC44A5 SLC4A5 SLC5A12 SLMAP SLPI SMAD3 SMIM12 SMIM3 SMOC2 SMOX SMPDL3B SMTN SNAI2 SNCAIP SNCG SOCS6 SORBS1 SORD SOSTDC1 SOX4 SP100 SPART SPATA6 SPECC1 SPEF1 SPG21 SPINT1 SPMIP4 SPMIP5 SPON1 SPOP SPTSSA SRD5A2 SREK1IP1 SRRM1 SRSF10 SRSF11 SS18L2 SSPN SSTR1 ST6GALNAC2 STAC3 STARD4 STAT3 STAT5B STAT6 STEAP4 STK26 STOM STRADA STRIP2 SUPT3H SV2B SVIL SYBU SYNGR1 SYNPO2 SYNRG SYT12 TACC1 TACSTD2 TAF1D TAF3 TAGLN TAOK1 TARP TASOR TBC1D31 TBL1X TBX3 TBX4 TBX5 TCEAL2 TCEAL4 TCEAL7 TCF4 TCF7L1 TDRD7 TENM1 TENM2 TES TESMIN TFAP2B TFB2M TFCP2L1 TFDP2 TFE3 TGDS TGFB1I1 TGFB2 TGFB3 TGM4 THAP12 THBS4 THSD4 TIMCC TIMM8B TIMP3 TLN1 TLR3 TM2D3 TM7SF3 TM9SF3 TMA16 TMEM106C TMEM127 TMEM130 TMEM158 TMEM185A TMEM234 TMEM267 TMEM37 TMEM50B TMEM64 TMT1A TMTC4 TNS1 TOP2A TOR1AIP1 TOX3 TP53I13 TP53INP2 TP63 TPM2 TRAF3IP2 TRAM1L1 TRERF1 TRIB2 TRIM2 TRIM23 TRIM27 TRIM29 TRIM66 TRMT5 TRPC3 TRPM4 TRPS1 TRPT1 TSC22D3 TSLP TSPAN11 TSPAN8 TSPO2 TTC28 TTC33 TTC39B TTLL7 TUBE1 TULP3 TUT7 TWIST1 U2AF2 UAP1 UBE2G2 UBE2I UBXN10 UCK2 UGP2 UGT1A1 UNC5C UNKL UPK1A UQCC6 USE1 USP11 USP20 VAMP5 VAPA VAT1 VCL VEGFA VEPH1 VGLL3 VIT VPS13A VPS35L VPS37A VSIG10L VWA5A WBP4 WDR4 WDR44 WDR72 WDR81 WIF1 WNK2 WRNIP1 WSCD2 WWC3 WWP2 YPEL1 YPEL2 YWHAE ZBED6 ZBTB20 ZBTB6 ZC3H13 ZC3H8 ZCWPW1 ZDHHC3 ZDHHC8 ZFAND2B ZFPM2 ZFYVE26 ZMYND8 ZNF185 ZNF3 ZNF326 ZNF37A ZNF423 ZNF532 ZNF600 ZNF618 ZNF629 ZNF678 ZNF737 ZNF75D ZNF792 ZNF827 ZNF829 ZSCAN25

Column: pone.0127702.s002.xls-L-2695-ABk_result_for_the_dataset_L2695
Genes (1854): AAMP ABCA3 ABCA9 ABCB6 ABCC4 ABHD6 ABI2 ABRACL ACAA2 ACACA ACADSB ACAP1 ACOX2 ACSF2 ACSL3 ACSL4 ACSM2B ACSS1 ACSS3 ACTA2 ACTG2 ACTL6A ACTMAP ACTN4 ACVR2A ACYP1 ADA2 ADAM12 ADAM22 ADAM7 ADAM8 ADAMTS18 ADAMTS6 ADAMTSL2 ADCY7 ADCYAP1R1 ADD3 ADGRF1 ADGRG6 ADGRL2 ADGRL3 ADGRV1 ADH4 ADH5 ADRA1D AGPAT3 AGPS AGR2 AGR3 AGXT2 AHCY AHR AHSG AIFM2 AIMP2 AJUBA AK4 AKAP12 AKR1B1 ALDH1A2 ALDH3A2 ALG6 ALG8 ALOX5 ALOX5AP ALPK1 AMACR AMDHD2 AMER2 AMMECR1 AMOT ANAPC16 ANAPC5 ANG ANGEL1 ANGPTL1 ANGPTL2 ANGPTL3 ANK3 ANKMY2 ANKRD10 ANKRD23 ANP32E ANTXR1 ANTXR2 ANXA1 ANXA2 ANXA4 AOPEP AOX1 AP4S1 APC APEX1 APLN APMAP APOBEC3C APOBEC3G APOC1 APRT ARFGAP3 ARFGEF3 ARFIP2 ARHGAP20 ARHGAP24 ARHGAP32 ARHGAP39 ARHGEF1 ARHGEF25 ARHGEF9 ARK2C ARL10 ARL2BP ARL4C ARMC6 ARMCX1 ARMCX4 ARNT ARPC2 ARR3 ARSJ ASAP1 ASB3 ASF1B ATAD1 ATAD2B ATF5 ATF7 ATG10 ATOH8 ATP11A ATP1A2 ATP1B3 ATP2B4 ATP2C1 ATP7B ATP8A1 ATPAF1 ATXN3 ATXN7L1 AURKA B2M B3GALT2 B3GALT6 B3GAT1 BACE1 BAG6 BAP1 BAZ1A BBS2 BBX BCAR3 BCL11A BCL11B BCL2 BCL9 BCOR BDH1 BDH2 BEAN1 BEND4 BHMT2 BICD1 BIRC3 BMERB1 BMI1 BNC2 BOLA2 BPHL BRAP BRD2 BRD3 BRF2 BRI3BP BRIX1 BRMS1 BRMS1L BTBD3 BTG1 BTG3 BTN2A1 BTN2A2 BTN3A1 BTNL9 BUD13 BYSL C11orf71 C12orf75 C14orf119 C19orf18 C1QTNF5 C1orf35 C1orf53 C20orf203 C22orf23 C22orf39 C2orf81 C5orf24 CA13 CA14 CACHD1 CACNA2D3 CACNB4 CADM1 CADM2 CALD1 CALM1 CAMK2D CAMK2G CAMKK2 CAMTA1 CAND2 CAPG CAPRIN1 CAPZA1 CAPZB CASP1 CASP4 CAST CATSPERB CAV1 CAV2 CAVIN1 CAVIN2 CBL CBR4 CBX3 CBX5 CCDC110 CCDC112 CCDC137 CCDC138 CCDC14 CCDC146 CCDC149 CCDC178 CCDC40 CCDC50 CCDC71 CCDC80 CCDC82 CCDC88A CCND2 CCNY CCR1 CCR2 CCSER2 CCT2 CCT6A CD109 CD14 CD200 CD36 CD44 CD47 CD48 CD53 CD59 CD8A CDC14B CDC16 CDC23 CDC42BPA CDC42EP3 CDC42SE1 CDCA7 CDH24 CDHR3 CDIN1 CDIP1 CDK1 CDK16 CDK19 CDK5RAP3 CDK7 CDKN1B CDKN1C CDX2 CELF2 CENPF CENPN CENPU CEP120 CEP43 CEP68 CEP85L CERS2 CERS3 CFAP119 CFAP144 CFAP300 CFAP95 CFL2 CGA CGN CGRRF1 CHCHD3 CHD1L CHDH CHI3L1 CHMP2B CHN1 CHRDL1 CHST10 CHST15 CHST2 CHST9 CIAO2A CIBAR1 CISD1 CKS1B CLDN3 CLDN7 CLDN8 CLIP4 CLMP CLN8 CLPTM1 CLPX CMTM4 CNIH4 CNKSR2 CNKSR3 CNN2 CNN3 CNPY2 CNPY3 CNTD1 CNTN1 CNTRL COG8 COL14A1 COL17A1 COL28A1 COL4A3 COL4A4 COL4A6 COL6A1 COL9A2 COLGALT2 COMMD2 COMMD6 COPA COPS4 COPS6 COPS8 COQ10B COQ7 COX11 COX16 COX7A1 CPLX3 CPNE4 CPOX CPQ CRABP2 CRAMP1 CRBN CRCT1 CREBRF CRISP3 CRISPLD2 CRTAP CRYAB CSKMT CSNK1E CSRNP3 CSRP2 CSTA CSTF2 CTF1 CTNND2 CTSB CTSE CTTNBP2 CUL1 CWC22 CWF19L2 CX3CR1 CXXC4 CYP19A1 CYP24A1 CYP27A1 CYP2S1 CYP2U1 CYP3A7 CYP4B1 CYTH3 DAPK1 DAPL1 DAZ1 DBNDD1 DBNDD2 DCAF15 DCAF6 DCBLD1 DCBLD2 DCUN1D5 DDIT4L DDR1 DDR2 DDT DDX5 DENND2B DENND5A DERA DESI1 DGKD DGKE DHRSX DHX33 DHX8 DIP2C DIPK1A DKK3 DLC1 DLEC1 DLGAP1 DMKN DNAAF2 DNAH5 DNAJC10 DNASE1 DNASE2B DNER DNPH1 DOCK2 DOCK4 DOP1A DOP1B DPH3 DPH6 DPP7 DPYSL3 DRAM2 DRC11 DSC3 DSE DST DUS1L DUSP1 DUSP19 DZIP3 E2F5 EBF2 EBI3 ECE2 ECI1 ECI2 EDAR EDEM3 EDIL3 EDN3 EDNRA EDRF1 EEF1E1 EEF2 EEF2KMT EFCAB7 EFNA5 EGFR EGR2 EHMT1 EIF1B EIF2AK1 EIF2AK2 EIF2B4 EIF3G EIF3J EIF4A1 EIF4E3 EIF4EBP2 EIF5A2 EIF5AL1 ELF4 ELOVL4 ELOVL5 ELP3 EMB EMILIN3 EML2 EML4 ENC1 ENO2 ENPP3 ENTPD1 ENTPD3 ENTPD5 ENY2 EPAS1 EPB41 EPB41L1 EPB41L4B EPCAM EPHA10 EPHB1 ERAP1 ERBB3 ERO1A ESPNL ESRP2 ESYT2 ETNK1 ETV4 ETV5 EXOC2 EXT1 EYA4 EZH1 F11 F2R F2RL2 FABP4 FAM107A FAM110B FAM111B FAM124A FAM131C FAM13B FAM217B FAM221A FAM222B FAM229B FAM43A FAM76A FANCA FAP FARSB FASN FAT2 FAT3 FBP1 FBRSL1 FBXL7 FBXO4 FCHSD2 FGB FGD6 FGFR1 FGFR1OP2 FGFR2 FGFR4 FGFRL1 FHL2 FKBP15 FKBP7 FLAD1 FLNA FLNC FNBP1L FNBP4 FNIP2 FOXJ2 FOXK2 FOXO1 FOXP1 FRMD6 FRS3 FST FSTL5 FYB2 FYTTD1 FZD1 FZD2 FZD4 FZD7 FZD8 GABARAPL1 GABRB1 GABRB3 GABRE GALNT1 GAPVD1 GAREM2 GARRE1 GART GAS1 GASK1B GATA3 GATC GATD3 GBP1 GBP2 GCC2 GCLC GCNT1 GCNT2 GCOM1 GEMIN4 GEMIN7 GEMIN8 GET3 GFRA1 GGCT GGT5 GINM1 GIT1 GJA1 GJB1 GJB7 GJC1 GLI3 GLIPR1 GLIS3 GLS GLYATL1 GMDS GNAI1 GNAI2 GNG11 GNG12 GNG5 GNL3 GNPNAT1 GOLGA7 GOPC GPA33 GPALPP1 GPATCH2L GPATCH4 GPATCH8 GPHRA GPM6B GPR160 GPR161 GPR87 GPRC5B GPX2 GPX8 GRAMD1A GREM2 GRIN2A GRINA GRK4 GRK6 GRPEL1 GSE1 GSPT1 GSTM2 GSTM3 GSTM4 GSTM5 GSTP1 GSTT4 GTPBP4 GTPBP6 GUCY1A1 GUF1 H2AZ1 H2AZ2 HACD1 HAGHL HAPLN1 HAPSTR1 HBEGF HBS1L HDAC2 HDGFL3 HDHD5 HEATR3 HEG1 HENMT1 HEXIM1 HEYL HFE HID1 HIF1AN HIF3A HINT1 HIPK3 HJURP HK2 HLA-A HLA-F HLF HLTF HMG20A HMGN3 HMGN4 HMGXB4 HMOX1 HNMT HNRNPH3 HNRNPR HOMER2 HOXB13 HOXC10 HPCA HPN HPS5 HPS6 HPX HS3ST3B1 HSBP1 HSD17B4 HSD3B7 HSP90B1 HSPA4L HSPB8 HTR2B HYOU1 IARS1 ICA1 ID1 ID4 IDH3A IDUA IFI16 IFITM1 IFITM3 IFNAR1 IFNGR2 IFT46 IFT57 IGF1 IGF2 IHH IKBKB IKZF4 IL11RA IL17RB IL27RA IL2RB IL33 IL6ST IMPACT IMPDH2 INAVA INKA2 INPP1 INPP4B INPP5D INPP5E INPP5F INTS10 INTS6L IP6K3 IPO4 IPO9 IQGAP1 IQGAP2 IRF2 IRF2BPL ITGA10 ITGA2 ITGA9 ITGB3 ITGB4 ITGB6 ITGB8 ITGBL1 ITIH5 ITM2A ITM2B ITPA ITPK1 ITPR2 ITSN1 JAK1 JAM3 JAZF1 JCAD JMJD4 JMY JPH4 JRKL KANK1 KANSL1L KAT2B KAT6A KAT7 KATNAL1 KCMF1 KCNAB1 KCNH8 KCNMB4 KCTD9 KDELR2 KDM2A KDM5A KDM5B KDR KDSR KIAA1549L KIF1B KIF2A KIF3A KIF3C KIF9 KIFAP3 KIT KITLG KIZ KLHL14 KLHL29 KLHL32 KLHL36 KLHL4 KLHL42 KLHL5 KLHL8 KLK3 KMT2E KNOP1 KPNA2 KPNA4 KRR1 KRT13 KRT15 KRT17 KRT222 KRT23 KRT4 KRT5 KTN1 KYAT3 KYNU LACC1 LACTB LAD1 LAMA3 LAPTM4B LARP1 LARP1B LCA5 LCORL LCP2 LDB3 LDHB LEO1 LGALS3 LHX4 LILRB4 LIX1L LMBRD1 LMO4 LOC389831 LPAR1 LPAR6 LPCAT2 LPCAT4 LPIN1 LPP LRATD2 LRBA LRCH4 LRIF1 LRIG1 LRP4 LRP5 LRRC17 LRRC18 LRRC49 LRRC61 LRRC8B LRRFIP1 LRRFIP2 LRRIQ1 LSAMP LTBP3 LUC7L3 LY9 LYPLA1 LYPLAL1 LYST LYVE1 MACC1 MACROD1 MACROH2A1 MAF MAGEA10 MAL2 MAML2 MAML3 MAN2A2 MANEAL MAP1LC3B MAP2K3 MAP2K6 MAP3K20 MAP3K5 MAP4K5 MAP7 MAP7D2 MAPK1 MAPK9 MAPKAPK3 MARVELD2 MAST4 MAT2B MAVS MBD4 MBIP MBNL1 MBNL2 MBOAT2 MBP MCAT MCC MCCC2 MCF2 MCM5 MCOLN3 MCTP2 MDFIC MDH2 ME1 MECOM MECR MED13 MED17 MED27 MED7 MEIS2 MET MFSD12 MGAT4B MGRN1 MGST3 MIB1 MICAL2 MKKS MKX MLLT10 MLPH MME MMGT1 MMP16 MNDA MOB1A MOB3B MON1B MORC2 MOV10L1 MPC2 MPLKIP MPP1 MPZL2 MR1 MRE11 MROH2B MRPL19 MRPL22 MRPL24 MRPL28 MRPL33 MRPL35 MRPL42 MRPS12 MRPS16 MRPS2 MRPS33 MS4A8 MSH5 MSN MSRB2 MTARC1 MTCH2 MTCL2 MTHFD1 MTHFD2 MTIF2 MTNAP1 MTPN MTURN MUC1 MUL1 MYADM MYB MYBL1 MYC MYCBP2 MYL6 MYL6B MYLK MYO10 MYO5C MYO7A MYO9A MYO9B MYOF MYORG MYRIP NAA25 NAA35 NALF2 NAMPT NARF NARS2 NASP NAT1 NAV1 NAV2 NCALD NCAM2 NCBP3 NDNF NDUFAF8 NDUFB4 NDUFS4 NDUFV1 NDUFV3 NECTIN3 NEDD4 NEDD8 NEK3 NEK7 NEMP1 NET1 NETO2 NEXN NF1 NFAT5 NFATC2 NFIX NFS1 NFXL1 NHS NID1 NIFK NIN NIP7 NIPAL3 NIPAL4 NIT2 NKAPL NKIRAS1 NKTR NLE1 NLGN4X NLN NME1 NNT NOL10 NOL4L NOP16 NOP2 NOTCH1 NOX1 NOX4 NPDC1 NPHP1 NPM1 NPTX2 NR0B1 NR3C1 NRDE2 NRG1 NRK NRP2 NRXN2 NRXN3 NSD2 NSFL1C NSMAF NSMCE1 NT5E NT5M NTAN1 NTN4 NUCB1 NUCB2 NUCKS1 NUDCD2 NUDT10 NUDT19 NUDT3 NUDT9 NUGGC NUP188 NUP42 NUP93 NUSAP1 OAF OARD1 OAT OBI1 OBP2B ODF2L OGDH OGFRL1 OGN OIT3 OLA1 OLFML2A ONECUT2 OPN3 OPTN ORMDL1 OSBPL11 OSBPL1A OSBPL3 OSBPL6 OSTC OSTM1 OTULIN OVOL2 P3H1 P3H2 P4HB PABPC1 PABPC4 PACSIN1 PAFAH1B1 PAK1 PALM2AKAP2 PAQR3 PAQR6 PAQR8 PARD6G PARG PARM1 PARP11 PARP6 PARP8 PARVA PATZ1 PAWR PBK PBLD PBRM1 PBX1 PCDH7 PCDH9 PCDHGC3 PCGF3 PCGF5 PCIF1 PCNP PCNX1 PCP4L1 PCSK6 PCTP PCYOX1 PDCL3 PDE3B PDE4D PDE6G PDE9A PDGFC PDIA3 PDIA4 PDIA5 PDLIM5 PDS5B PDYN PEG10 PEG3 PELI2 PELO PELP1 PEMT PERP PET117 PEX12 PEX19 PEX5 PFAS PFDN6 PGAP1 PGAP6 PGM5 PGR PGRMC1 PHACTR2 PHF12 PHKA1 PHKA2 PHTF2 PHYHIPL PHYKPL PI4KB PIAS1 PIEZO1 PIGG PIP4K2A PIPOX PJA2 PKIB PLA2G12A PLA2G7 PLAC1 PLAC8 PLAC8L1 PLCB4 PLCH1 PLCL1 PLCL2 PLD1 PLEKHA1 PLEKHA2 PLEKHF2 PLEKHG3 PLEKHH2 PLGRKT PLN PLP2 PLPP3 PLSCR1 PLXNB2 PLXNB3 PML PNPLA4 POC1B POGLUT1 POLB POLDIP2 POLG2 POLR1F POLR2F POLR2H POLR2K PON2 POPDC2 POPDC3 POR POSTN POU3F4 PPARD PPARGC1A PPAT PPEF2 PPIC PPIF PPP1CA PPP1R12B PPP1R1A PPP1R1B PPP1R26 PPP1R9A PPP2CA PPP2CB PPP2R1B PPP2R5A PPP2R5C PPP3CA PPP3CB PPP6C PRAC1 PRDM15 PRELID1 PRELP PREP PRIMA1 PRKAG2 PRKAR1A PRKCA PRKCB PRKCQ PRKN PRMT6 PRP4K PRPF38B PRR15 PRR3 PRR5 PRR5L PRRG4 PRSS23 PRSS3 PSD3 PSD4 PSG4 PSIP1 PSMD5 PSME4 PSPC1 PSTPIP2 PTDSS1 PTEN PTGER3 PTP4A2 PTP4A3 PTPN14 PTPN2 PTPN21 PTPN4 PTPN9 PTPRB PTPRN2 PTPRZ1 PTRH2 PUDP PUM2 PUS7 PVR PWWP2B PXDN PYGL QSER1 QTRT2 RAB11FIP1 RAB11FIP2 RAB17 RAB34 RAB38 RAB3B RAB3GAP1 RAB3IP RAB9B RABGEF1 RACK1 RADX RALA RALGAPA2 RANBP17 RAP1A RAP1B RARB RARG RARS1 RASGRF2 RASGRP4 RASL10A RBBP4 RBFOX1 RBFOX2 RBL1 RBM17 RBM23 RBM25 RBM38 RBM39 RBMS2 RBMS3 RCAN2 RCC1 RDX REG1A REG3G REP15 REPS1 REV3L RFC2 RFK RGL2 RGMB RGS10 RGS7BP RHBDD3 RHOQ RHPN2 RIMKLB RIMS2 RITA1 RMDN2 RMND5A RNASEH2B RNASEL RND3 RNF111 RNF122 RNF157 RNF175 RNF180 RNF20 RNF207 ROBO1 ROBO2 ROCK2 ROPN1L RPAIN RPE RPF2 RPL11 RPL14 RPL22 RPL22L1 RPL24 RPL27A RPL31 RPL34 RPL37 RPL5 RPL6 RPL7A RPL7L1 RPL9 RPS12 RPS13 RPS15A RPS16 RPS19 RPS24 RPS29 RPS3A RPS4Y1 RPS6 RPS8 RPUSD4 RRP1 RRP9 RSL1D1 RSRP1 RSU1 RTN4 RUFY3 RUMY2 RUNX3 RXRA S100A1 S100A2 S1PR1 S1PR3 SACK1H SACS SAMD8 SAMD9L SAMSN1 SAMTOR SAPCD2 SART1 SAXO6 SBF2 SBK1 SCAND1 SCAPER SCARA3 SCD5 SCGB1A1 SCN2B SCNN1B SCPEP1 SCUBE2 SCUBE3 SCYL1 SDHAF3 SDK1 SEC16A SEC23A SEC23B SEC61G SEC62 SEL1L SELENOI SEMA3A SEMA3D SEMA4F SEMA6C SEMA6D SEMG2 SENP5 SEPHS1 SERBP1 SERF2 SERGEF SERP1 SERPINA5 SERPINB1 SERPINB5 SERPINF2 SERTAD4 SESN2 SFMBT1 SFPQ SFT2D1 SFXN4 SGCA SGCB SGCD SGCE SGO2 SGSM2 SGTB SH2D4A SH3BP1 SH3PXD2A SH3PXD2B SH3RF1 SHARPIN SHROOM1 SIK3 SIM2 SIN3A SIX4 SKIC3 SLC12A2 SLC13A1 SLC14A1 SLC16A14 SLC16A2 SLC20A2 SLC22A23 SLC22A7 SLC23A3 SLC24A5 SLC25A15 SLC25A33 SLC25A40 SLC25A45 SLC25A6 SLC27A5 SLC28A1 SLC35A3 SLC35E1 SLC35F5 SLC38A11 SLC39A13 SLC40A1 SLC41A1 SLC43A1 SLC43A2 SLC45A2 SLC47A1 SLC4A5 SLC66A2 SLC66A3 SLC6A16 SLC6A3 SLC7A1 SLCO1A2 SLCO3A1 SLCO4A1 SLITRK6 SLMAP SLPI SMAD3 SMARCC1 SMARCD2 SMC6 SMCHD1 SMOC2 SMYD2 SNAI2 SNAPC2 SNCAIP SNCG SNRPA SNRPD3 SNTB1 SNTB2 SNX1 SNX12 SNX13 SNX22 SNX24 SNX25 SNX27 SNX5 SNX9 SOCS5 SOD2 SOS1 SOS2 SOWAHC SOX4 SOX6 SOX7 SP140 SP5 SPAG17 SPAG9 SPART SPATA17 SPATA24 SPATS2 SPG21 SPOCK1 SPON1 SPRED1 SPRED2 SPRYD4 SPTA1 SPTLC3 SPTSSA SREK1IP1 SRP72 SRPRB SRRM3 SRSF9 SSBP2 SSPN SSR2 SSTR1 SSX2IP ST14 ST3GAL5 ST6GALNAC2 ST8SIA4 STARD4 STAT3 STIL STING1 STK26 STK36 STK4 STOM STOML1 STOX2 STT3B STX2 SUCLA2 SUPT3H SVIL SWAP70 SYAP1 SYCN SYNC SYNJ2 SYNJ2BP SYNPO2 SYT13 TACC1 TACC3 TACO1 TACSTD2 TAF15 TAF4B TANK TARBP1 TARP TARS1 TASOR TBC1D1 TBC1D15 TBX2 TC2N TCEAL2 TCEAL4 TCF3 TCF4 TCF7L1 TCP11L1 TCTN3 TDO2 TDRD6 TEAD1 TEAD3 TENT2 TENT5A TESMIN TET3 TEX264 TFB2M TFDP2 TGFB2 TGFB3 TGFBR2 TGFBR3 THAP8 THBS4 THOC7 THY1 TIGD3 TIMCC TIMM13 TIMM21 TIMM50 TIMM8B TIMP2 TIMP3 TLE1 TLK1 TLR3 TM7SF3 TM9SF3 TMA16 TMED2 TMED3 TMEM106B TMEM116 TMEM130 TMEM138 TMEM144 TMEM234 TMEM253 TMEM267 TMEM268 TMEM38B TMEM50B TMEM70 TMEM87A TMEM91 TMLHE TMT1A TMTC4 TMX3 TMX4 TNC TNF TNFRSF21 TNMD TNPO1 TOP6BL TOR1AIP1 TP53INP1 TP63 TPGS1 TPM1 TPM4 TPRKB TPX2 TRA2A TRAF3IP2 TRAF4 TRAM1 TRAP1 TRAPPC10 TRHDE TRIB2 TRIM11 TRIM22 TRIM27 TRIM28 TRIM29 TRIM33 TRIM36 TRIO TRIP13 TRMT1L TRPC4 TRPM4 TRPS1 TRPV3 TRRAP TRUB2 TSC22D1 TSC22D4 TSFM TSHZ3 TSLP TSPAN1 TSPAN13 TTC12 TTC13 TTC39B TUBE1 TULP4 TUT7 TWIST1 TXNDC11 TXNRD3 TYRP1 TYW2 UAP1 UBA2 UBALD2 UBE2E2 UBE2F UBE2G1 UBE2J1 UBE2O UBE2QL1 UBIAD1 UBL7 UBR3 UBXN10 UCK2 UGDH UGGT2 UGT1A1 UHRF2 ULBP2 ULK3 UNC5CL UPF3A USF3 USP9X UST UVSSA VAMP1 VAMP4 VARS1 VASN VCL VEZF1 VGLL3 VIRMA VPS13A VPS36 VPS37C VPS54 VTCN1 WAS WASF3 WASHC2C WBP4 WDR11 WDR27 WDR36 WDR55 WDR5B WDR77 WDR81 WFDC2 WIF1 WNK2 WNT2 WSB1 WWP2 WWTR1 XK XPOT YAF2 YAP1 YARS2 YEATS4 YPEL1 YWHAQ ZBTB20 ZBTB7A ZC3H13 ZC3H4 ZC3H8 ZCCHC3 ZDHHC23 ZDHHC7 ZDHHC9 ZFP14 ZFP36L2 ZFP62 ZFYVE19 ZG16 ZMAT3 ZMYND11 ZMYND8 ZNF146 ZNF208 ZNF23 ZNF24 ZNF25 ZNF257 ZNF26 ZNF280C ZNF30 ZNF320 ZNF324 ZNF350 ZNF444 ZNF503 ZNF511 ZNF512B ZNF516 ZNF525 ZNF532 ZNF544 ZNF551 ZNF565 ZNF605 ZNF618 ZNF652 ZNF697 ZNF711 ZNF737 ZNF75A ZNF76 ZNF829 ZNF85 ZNF862 ZNFX1 ZNRF2 ZRANB1 ZSCAN26 ZSWIM3 ZYG11B
